Paper: PMC12065285 (part 2 of 3)
Source: Rummagene, which extracts columns of genes from supplementary tables. Genes are given as human symbols even where the study used another organism, and not in the table's order.

Column: 12864_2025_11658_MOESM4_ESM.xlsx-Genome_Annotated_genes-Unnamed_1
Genes (2291): AADACL3, AASS, ABCA3, ABCA7, ABCB6, ABCB8, ABCC10, ABCC12, ABCC2, ABCC5, ABCD4, ABCF3, ABCG2, ABHD16B, ABL1, ABLIM3, ACAA1, ACAD11, ACADS, ACADVL, ACD, ACIN1, ACOT11, ACOX1, ACOXL, ACSBG1, ACSM4, ACTA1, ACTB, ACTR2, ACTR5, ACVR2A, ADAM10, ADAM2, ADAM32, ADAM9, ADAMTS17, ADAMTS19, ADAMTS9, ADAMTSL1, ADAMTSL3, ADCY1, ADCY10, ADD1, ADGRG7, ADH1C, ADIPOR1, ADK, ADPRM, ADRA1D, AFAP1L2, AFDN, AFF1, AFF2, AFF4, AFG2A, AGBL1, AGBL4, AGMO, AGRN, AHRR, AIG1, AK4, AK8, AKAP14, AKAP7, AKIP1, AKR1D1, AKTIP, ALDH18A1, ALDH1A2, ALG3, ALG6, ALKBH5, ALPK2, AMACR, AMHR2, AMMECR1L, AMN, AMPD2, ANAPC5, ANK2, ANKMY1, ANKRD10, ANKRD17, ANKRD2, ANKRD34A, ANKRD37, ANKRD45, ANKRD50, ANKRD52, ANKS1B, ANKS3, ANLN, ANO10, ANO5, ANO8, ANP32A, ANTKMT, ANXA11, ANXA3, ANXA9, AP1M1, AP1S1, AP2S1, AP4E1, AP4M1, APBB3, APC2, API5, APIP, APLNR, APOBEC3F, APPBP2, APPL1, AQP2, AQP5, AQP6, AR, ARFGAP1, ARFRP1, ARGLU1, ARHGAP11A, ARHGAP15, ARHGAP18, ARHGAP19, ARHGAP25, ARHGAP26, ARHGAP30, ARHGAP42, ARHGAP45, ARHGAP6, ARHGEF10, ARHGEF11, ARHGEF33, ARHGEF6, ARHGEF9, ARL11, ARL4D, ARL8A, ARL8B, ARL9, ARMC7, ARMCX1, ARMCX3, ARPC2, ARRDC3, ARSB, ASB11, ASB13, ASB14, ASB5, ASCL3, ASH1L, ASIC3, ASPDH, ASTN2, ASXL1, ATAD2, ATAD2B, ATF1, ATF6, ATF7, ATG7, ATG9A, ATG9B, ATL1, ATL3, ATM, ATOH7, ATP10D, ATP12A, ATP13A3, ATP1B2, ATP2A1, ATP5F1D, ATP5ME, ATP5PD, ATP7A, ATP8B3, ATP8B4, ATP9B, ATRAID, ATXN2L, ATXN7L1, ATXN7L3B, AURKB, AZI2, AZU1, B3GALNT2, B3GNT4, B4GALNT2, B4GALT7, BAZ2A, BBS9, BCAP29, BCAP31, BCAS3, BCL2L11, BCL9L, BCO2, BCOR, BCR, BDP1, BEND3, BEND7, BHLHE40, BICDL1, BIRC3, BIRC7, BLK, BLMH, BMP10, BMP2K, BMP3, BMPR2, BNC1, BNIPL, BOC, BORCS6, BRAF, BRAP, BRD10, BRD2, BRWD3, BTBD10, BTBD2, BTN1A1, C1QTNF3, C1QTNF6, C2, C2CD4D, C6, CA10, CAB39L, CABIN1, CABP1, CACNA1C, CACNA1E, CACNA1F, CACNA2D3, CAD, CADM2, CADPS, CALHM5, CALN1, CALR3, CALU, CALY, CAMK2D, CAMK2N2, CAMKK2, CAMKMT, CAMKV, CAMTA1, CAPRIN1, CAPSL, CARD19, CARM1, CARMIL2, CARS2, CASK, CASR, CATIP, CATSPER2, CATSPERB, CBARP, CBLB, CBLN3, CBR4, CBX1, CCDC110, CCDC12, CCDC120, CCDC136, CCDC142, CCDC150, CCDC169, CCDC171, CCDC178, CCDC191, CCDC22, CCDC28B, CCDC57, CCDC62, CCDC71, CCDC78, CCDC83, CCDC92, CCL19, CCL27, CCNB1IP1, CCNF, CCNY, CCSER1, CCSER2, CCT8L2, CD1D, CD247, CD40LG, CD6, CD68, CD86, CD99L2, CDC34, CDC42BPA, CDC42BPB, CDC42EP1, CDC42SE1, CDH10, CDH12, CDHR4, CDK14, CDK2, CDK2AP1, CDK5, CDK5RAP1, CDK6, CDKAL1, CDKL5, CDPF1, CDR2L, CDX4, CDYL, CEBPE, CELF1, CENPW, CEP128, CEP152, CEP20, CEP295, CEP72, CEP95, CERT1, CFAP210, CFAP47, CFAP58, CFAP65, CFB, CFD, CFH, CFLAR, CGNL1, CHAF1B, CHD3, CHD7, CHD8, CHD9, CHIC1, CHM, CHMP4B, CHN2, CHRD, CHRDL2, CHRM1, CHRM2, CHRM3, CHRNA4, CHRNB1, CHST15, CHST7, CHST9, CHTF18, CIAO3, CIMIP4, CIRBP, CISD3, CISH, CIZ1, CLCN2, CLCN5, CLDN12, CLDN14, CLDN2, CLDN7, CLIC5, CLIC6, CLMP, CMC1, CMIP, CMKLR2, CMTM6, CNBD1, CNGA2, CNOT3, CNOT9, CNPPD1, CNPY2, CNPY3, CNPY4, CNTN1, CNTN3, CNTN4, CNTN5, CNTNAP2, CNTROB, COL20A1, COL22A1, COL24A1, COL28A1, COL4A3, COL4A4, COL4A6, COLEC12, COP1, COPG2, COPS6, COQ10A, CORIN, CORO1C, COX15, COX5A, COXFA4, CPB2, CPED1, CPLX1, CR1L, CRACDL, CRACR2A, CRB1, CRB3, CREB3L2, CREM, CRIP3, CRMP1, CRPPA, CRTAM, CRTC1, CS, CSAD, CSF2RB, CSF3, CSK, CSMD3, CSNK1G2, CSPP1, CSRNP3, CSRP1, CSTA, CT83, CTBP1, CTBP2, CTC1, CTCF, CTDNEP1, CTDSP1, CTNNA2, CTNNAL1, CTNNBIP1, CTNND2, CTTNBP2, CUBN, CUL3, CUL7, CUTC, CXCL8, CXCR1, CXXC4, CYLC2, CYLD, CYP19A1, CYP1A1, CYP2A6, CYP2E1, DAB1, DACH2, DACT2, DAO, DAPP1, DAW1, DBF4, DBN1, DCAF6, DCBLD1, DCBLD2, DCDC2B, DCX, DDX19A, DDX51, DECR2, DEDD2, DENND1A, DENND1B, DENND1C, DENND2A, DENND4A, DENND5A, DENR, DEPDC1B, DEPDC4, DERL3, DGKA, DGKD, DGKG, DGKQ, DHDDS, DHRS13, DHRS7, DHX58, DHX9, DIABLO, DIAPH2, DICER1, DIP2B, DIS3L, DIS3L2, DLC1, DLEC1, DLG2, DLGAP5, DLK2, DLX1, DLX2, DLX5, DLX6, DMD, DMGDH, DMRTB1, DMXL2, DNAAF10, DNAH12, DNAJA3, DNAJB14, DNAJB8, DNAJC1, DNAJC13, DNAJC19, DNAJC5, DNER, DNM1, DNM2, DNM3, DNMT3A, DOCK10, DOCK5, DOCK9, DOP1B, DPP10, DPY19L4, DSCAM, DSCAML1, DTNA, DTNBP1, DTWD1, DTX3L, DUSP12, DUSP22, DUT, DVL2, DXO, DYM, DYNC1I2, DYRK1A, E2F1, EAF2, EAPP, EBP, EBPL, ECE2, ECHS1, EDA2R, EDC3, EDN3, EEF1A2, EEF1B2, EEFSEC, EFHC2, EFNA5, EFNB2, EFNB3, EGFL6, EGFL7, EHBP1, EHMT1, EIF2B3, EIF3H, EIF3I, EIF4A1, EIF4A2, EIF4EBP3, EIF4G1, EIF4G3, EIF5A, ELAC2, ELANE, ELAVL4, ELF3, ELL2, ELL3, ELN, ELOC, ELP5, EMC10, EMC9, ENAH, ENKD1, ENOX1, ENPP1, ENPP4, ENPP5, ENTPD1, ENTPD4, ENTPD7, EP300, EP400, EPB41L4A, EPB41L4B, EPHA4, EPHA5, EPHA6, EPHX3, EPM2A, EPO, EPS15L1, EPS8, ERAL1, ERAS, ERBB4, ERC2, ERCC6, ERCC6L, ERF, ERG, ERICH4, ERICH6, ERICH6B, ERO1A, ESD, ESRRG, ETV3, ETV3L, EVL, EVX1, EXD3, EXOC3, EXOC4, EXOC6, EXOC6B, EXT1, F8, FAABTP, FADS6, FAF1, FAM124A, FAM131A, FAM133B, FAM135A, FAM13A, FAM162A, FAM167B, FAM168A, FAM171A2, FAM180A, FAM186A, FAM193A, FAM199X, FAM20C, FAM227B, FAM32A, FAM3C, FAM76A, FAM78B, FAR2, FARP1, FASTK, FAT2, FAT3, FATE1, FAU, FBF1, FBXL13, FBXL16, FBXL17, FBXL18, FBXO25, FBXO39, FBXO47, FCRLA, FCRLB, FECH, FEM1A, FGD2, FGF1, FGF11, FGF7, FGF9, FGFRL1, FHAD1, FHDC1, FHIP1A, FHIT, FHL2, FIBCD1, FKTN, FLII, FLOT2, FLT1, FLT3, FMN2, FNBP4, FOXI3, FOXN2, FOXN3, FOXO4, FOXP1, FOXP2, FOXP3, FOXRED1, FRAS1, FRAT1, FRAT2, FRMD4A, FRMD5, FRMD7, FRMPD2, FRMPD4, FRRS1L, FRYL, FUCA2, FUOM, FUT9, FXR1, FXR2, FYTTD1, FZD5, G2E3, GABARAP, GABRA1, GABRA3, GABRB3, GABRG3, GADD45A, GAK, GALK1, GALK2, GALNT3, GALNT7, GALT, GARIN1A, GARIN1B, GARIN2, GARIN5A, GAS6, GATA2, GATAD2B, GATB, GBE1, GCN1, GCNT1, GDF9, GDI2, GDPD2, GEMIN8, GFOD2, GGA1, GGA3, GGT5, GHR, GIGYF1, GIPC2, GJA3, GJB2, GJB6, GJC3, GLCCI1, GLCE, GLDN, GLI3, GLIS1, GLIS2, GLIS3, GLMN, GLRA3, GMDS, GMEB2, GMPS, GNA14, GNAI3, GNAO1, GNAQ, GNAT2, GNB2, GNE, GNMT, GNRH1, GNRH2, GOLGA7, GOT2, GPAM, GPC3, GPC5, GPC6, GPHN, GPKOW, GPR155, GPR21, GPR37L1, GPR52, GPR61, GPS2, GPX4, GRAMD1C, GRB2, GRIA2, GRIA4, GRID2, GRIK2, GRIK3, GRIP1, GRIPAP1, GRK6, GRM2, GRM7, GRM8, GRN, GRXCR1, GSDMA, GSK3A, GSK3B, GSPT1, GTF2A1, GTF2I, GTF2IRD1, GTF3C3, GTPBP2, GTPBP3, GUSB, GYG1, GZMM, H2AZ1, H3-3B, HADH, HAGHL, HAO1, HBS1L, HCFC1, HDAC1, HDAC10, HDAC6, HDAC8, HECTD4, HEG1, HEMK1, HEPACAM2, HEPH, HERC5, HERC6, HESX1, HEY2, HHIP, HIBCH, HID1, HILPDA, HIP1R, HIPK2, HIVEP2, HIVEP3, HLF, HLTF, HMGB2, HMGCR, HMGN2, HMGN4, HMGN5, HOGA1, HOXA1, HOXA10, HOXA11, HOXA13, HOXA2, HOXA9, HOXC4, HOXC5, HOXC6, HOXC8, HPCA, HPS3, HPSE2, HS2ST1, HS3ST5, HS6ST2, HS6ST3, HSD11B1, HSD17B2, HSF5, HSPA4, HSPA8, HSPB9, HTR2A, HTR3B, HTR6, HTRA1, HUWE1, HYDIN, IAPP, IDH3B, IDH3G, IDUA, IFT172, IFT25, IFT81, IGFBP1, IHH, IHO1, IKZF1, IKZF4, IL11, IL11RA, IL17RA, IL17REL, IL18, IL23R, IL2RG, IL33, IL36R, ILDR1, IMPDH1, IMPG1, ING1, INKA1, INO80B, INPP4B, INPPL1, INTS1, INTS3, INVS, IP6K1, IPO4, IPO9, IQCB1, IQCC, IQSEC3, IQUB, IRAG2, IRAK1, IRF2, IRF2BPL, IRF5, IRF9, IRX1, ISG15, ITGB3BP, ITGB4, ITGB7, ITGB8, ITLN2, ITPK1, ITPKB, ITPR1, ITPRIP, JAK1, JAK2, JAML, JARID2, JAZF1, JDP2, JOSD2, JPT1, KALRN, KANK4, KAT2A, KAT7, KATNA1, KATNB1, KATNIP, KBTBD11, KCNAB3, KCNB1, KCNC2, KCNE1, KCNE2, KCNH2, KCNH5, KCNH8, KCNQ1, KCNQ2, KCP, KCTD16, KCTD2, KCTD20, KCTD9, KDM2A, KDM3A, KDM4C, KDM5C, KDM6B, KDR, KHDRBS1, KHDRBS3, KHNYN, KIAA0825, KIAA1210, KIAA1671, KIDINS220, KIF13B, KIF1B, KIF21B, KIF4A, KIF5B, KIF9, KIFAP3, KIFC3, KITLG, KLC4, KLF12, KLF14, KLF15, KLF2, KLF3, KLF8, KLHDC3, KLHDC8B, KLHL1, KLHL17, KLHL18, KLHL2, KLHL26, KLHL29, KMT2C, KMT2E, KNTC1, KPNA1, KPNA3, KPNA6, KPNB1, KRTCAP3, LACTB2, LAMA2, LAMTOR3, LAPTM4B, LARP4, LASP1, LAT, LATS1, LBX2, LCK, LCMT2, LCORL, LDAH, LDLRAD1, LDLRAP1, LEAP2, LEF1, LELP1, LENG1, LEP, LGALS1, LGALS2, LGALS3, LGI2, LGR5, LGSN, LHFPL2, LHX8, LIME1, LIMK1, LIN28A, LIN52, LINGO4, LIPC, LIX1L, LKAAEAR1, LLGL1, LMAN1L, LMBR1, LMF1, LNPK, LNX2, LPAR6, LPCAT4, LRAT, LRCH1, LRP11, LRP1B, LRP2BP, LRRC1, LRRC20, LRRC42, LRRC43, LRRC4B, LRRC73, LRRFIP2, LRRIQ1, LRSAM1, LRTM1, LSP1, LTF, LUZP2, LY6K, LY96, LYSMD4, LZIC, MAB21L1, MACO1, MAD1L1, MAD2L1BP, MADCAM1, MAGEL2, MAGI3, MAGIX, MAGT1, MALL, MALT1, MAML3, MAMLD1, MAMSTR, MAN2B2, MAP2, MAP3K1, MAP3K12, MAP4K5, MAP6D1, MAPDA, MAPK12, MAPK4, MAPK8, MAPKAPK3, MAPKAPK5, MARCO, MATCAP2, MB21D2, MBD2, MBIP, MBNL1, MBNL3, MBOAT2, MBOAT7, MBTPS2, MC4R, MCC, MCF2, MCM4, MCM7, MCTP1, MDGA2, MEA1, MECOM, MECP2, MECR, MED12, MED13L, MED16, MED17, MED24, MED4, MEF2A, MEIOB, MEIS2, MELK, MELTF, MEST, METAP1, METAP1D, METRN, METTL14, METTL17, MEX3B, MGAT4C, MGAT5, MGRN1, MICAL3, MICALL1, MICOS10, MICU2, MID2, MIDN, MIEF2, MIER3, MIF, MIF4GD, MIIP, MINAR1, MINAR2, MINDY1, MINK1, MITF, MIX23, MKRN3, MLC1, MLEC, MLH1, MLLT10, MLLT6, MLN, MLXIP, MMADHC, MMS19, MOGS, MORC3, MORC4, MORN4, MOV10L1, MPDU1, MPHOSPH6, MPHOSPH9, MPRIP, MPZL2, MPZL3, MRC1, MRO, MROH2B, MROH7, MROH9, MRPL2, MRPL22, MRPL38, MRPL43, MRPL44, MRPL49, MRPL50, MRPL53, MRPL57, MRPL58, MRPS24, MRPS25, MRPS26, MRPS6, MRPS7, MRRF, MRTFA, MS4A8, MSANTD3, MSL1, MSLN, MSX2, MTBP, MTCH1, MTHFD2L, MTM1, MTMR1, MTMR3, MTREX, MTTP, MYBPC2, MYCL, MYD88, MYEF2, MYF6, MYH10, MYH11, MYH7, MYO16, MYO18B, MYO3B, MYO6, MYPN, MYT1, MYZAP, NAA15, NAA38, NAALADL2, NAGA, NAIP, NALF1, NALF2, NAP1L2, NARS1, NAT10, NAT16, NAV1, NAV2, NAV3, NBEA, NBEAL1, NBEAL2, NBL1, NCK1, NCKAP5, NCOA1, NCOA7, NCOR2, NDC1, NDE1, NDEL1, NDUFA1, NDUFA3, NDUFA5, NDUFA6, NDUFAF2, NDUFAF6, NDUFS1, NECTIN4, NEDD4L, NEIL3, NELFE, NELL1, NELL2, NEURL4, NF1, NFAM1, NFATC1, NFE2L1, NFIB, NHEJ1, NHSL1, NIBAN2, NIBAN3, NINJ1, NKRF, NKX2-1, NKX2-6, NKX3-1, NLGN1, NLGN2, NLGN3, NME4, NMNAT1, NNT, NOC2L, NOC4L, NOD2, NOL12, NOL4L, NOP56, NOP58, NOS3, NOTCH3, NOX5, NPAS3, NPAT, NPBWR2, NPEPPS, NPFF, NPHP1, NPR3, NPSR1, NR0B1, NR1D1, NR2C2, NR3C2, NRBP1, NRG2, NRIP1, NRIP3, NRXN1, NRXN3, NSD1, NSMAF, NSMCE2, NT5C, NT5DC2, NT5E, NTM, NTN1, NTN4, NTN5, NUCKS1, NUDT16L1, NUMB, NUP133, NUP160, NUP210L, NUP43, NUP85, NWD1, NXNL2, NYAP2, NYNRIN, OAS1, OAS2, OCA2, OLFM3, ONECUT3, OPHN1, OPN1LW, OPN1SW, OPRL1, ORC4, OSBPL8, OSR1, OTOG, OTOP2, OTOP3, OTUD1, OTX1, OXSR1, OXT, P2RX4, P2RX7, PACRG, PADI1, PADI3, PADI6, PAGE4, PAK1, PAK5, PALS1, PANX1, PAPPA2, PARD6A, PARD6B, PARL, PARP14, PARP2, PARP9, PARS2, PAX3, PAX5, PAX7, PC, PCBP2, PCDH11X, PCDH15, PCDH7, PCGF2, PCGF3, PCGF6, PCMT1, PCMTD2, PCOLCE2, PCSK1N, PCSK4, PCSK6, PCYOX1, PDE6B, PDGFD, PDGFRA, PDIA3, PDSS2, PDXP, PDZD2, PDZD4, PDZD8, PEBP4, PELI2, PEPD, PERM1, PEX26, PEX5L, PEX6, PFAS, PFKFB1, PGK1, PGLS, PGM5, PGPEP1, PHACTR1, PHACTR2, PHETA2, PHF12, PHF14, PHF23, PHF3, PHIP, PHKA1, PHOSPHO2, PHOX2A, PHYHIPL, PI16, PIAS1, PIBF1, PID1, PIGA, PIGG, PIGY, PIK3C2G, PIP4K2A, PIRT, PITPNM2, PKP2, PLA2G10, PLA2G2D, PLA2G4A, PLCD4, PLCL1, PLCZ1, PLD2, PLEKHA1, PLEKHG1, PLEKHN1, PLIN3, PLP2, PLPP1, PLPPR1, PLPPR3, PLSCR3, PLVAP, PLXNA2, PM20D1, PMEL, PNKD, PNLIP, PNPLA7, PNPO, POC1A, PODXL, POLD1, POLE4, POLH, POLR1C, POLR2E, POLR2F, POLR2H, POLR2M, POLR3B, POLR3G, POLR3GL, POM121L2, POMP, POP7, POT1, POU2F1, PPARG, PPARGC1A, PPCDC, PPDPF, PPIG, PPIL1, PPIP5K2, PPM1A, PPM1G, PPM1H, PPM1K, PPP1R1C, PPP1R21, PPP1R3F, PPP2CB, PPP2R2B, PPP2R3A, PPP2R5D, PPP3CA, PRAF2, PRDM2, PRDM4, PRICKLE3, PRKCE, PRKCH, PRKCI, PRKDC, PRKG1, PRKN, PRMT8, PROP1, PRPF18, PRPF19, PRPF31, PRPF6, PRPS2, PRR13, PRR7, PRR9, PRSS16, PRTFDC1, PRUNE1, PSIP1, PSMC6, PSMD2, PSMD3, PSME1, PSME2, PTCRA, PTGIS, PTH1R, PTK6, PTK7, PTPMT1, PTPN3, PTPRA, PTPRD, PTPRG, PTPRK, PTPRQ, PTPRZ1, PTTG1IP, PUM2, PWP1, PWWP2A, PXMP4, PXN, PYM1, PYURF, QRFP, R3HCC1L, RAB11FIP2, RAB11FIP3, RAB13, RAB20, RAB29, RAB2A, RAB32, RAB39A, RAB39B, RAB3GAP2, RAB5B, RAB5C, RAB6A, RABEP2, RABGAP1, RABGAP1L, RAC2, RACGAP1, RAD51B, RAD54L2, RALB, RANBP17, RANBP6, RANGRF, RAPSN, RARG, RASA2, RASGEF1A, RASGEF1B, RASGRF2, RASGRP1, RB1, RBL1, RBL2, RBM18, RBM3, RBM46, RBM5, RBM6, RBMS2, RBMX, RBP7, RC3H1, RCAN1, RCAN2, RCC1L, RCC2, RCE1, RCL1, RCOR3, RCSD1, RDX, REC8, REEP6, RELCH, RERE, RETREG2, REXO1, REXO2, RFC4, RFX3, RGMB, RGR, RGS13, RGS19, RGS3, RIN2, RIPOR1, RMDN1, RNASE4, RNF113A, RNF121, RNF130, RNF169, RNF17, RNF19B, RNF2, RNF213, RNF25, RNF31, RNF34, RNF38, RNF43, RNPEP, ROBO1, ROR1, RORA, RORB, RORC, RPA3, RPAP2, RPGR, RPH3A, RPL12, RPL26, RPLP0, RPP25, RPRD1A, RPS12, RPS15, RPS27, RPS6KA3, RPS6KB1, RPSA, RPTN, RRM1, RRM2B, RRP36, RSL1D1, RSPH9, RSRC2, RTEL1, RTKN, RTN4R, RUBCN, RUBCNL, RUNDC3A, RUNX3, RWDD1, RXFP2, RYBP, SAG, SAMD10, SAMD11, SASH1, SAT2, SATB1, SBF2, SBK1, SBNO1, SBNO2, SCAMP4, SCAMP5, SCFD1, SCFD2, SCG5, SCMH1, SCML2, SCN2B, SCYL2, SCYL3, SDHAF4, SDR39U1, SDR42E1, SEC24D, SEL1L, SELP, SEMA3D, SEMA4G, SEMA5A, SENP3, SENP8, SEPSECS, SEPTIN3, SEPTIN6, SERF2, SERPINB10, SERPINC1, SERPINE1, SERPINE2, SESN1, SETD4, SETD9, SETMAR, SFMBT1, SFT2D1, SFT2D2, SFTPD, SGCZ, SGK1, SGK3, SGSM3, SH2B1, SH2D1B, SH3BGRL, SH3BP1, SH3BP2, SH3KBP1, SH3RF1, SH3RF2, SH3TC2, SH3YL1, SHBG, SHCBP1L, SHISA4, SHMT1, SHROOM2, SHROOM4, SIGMAR1, SIM2, SIRAL1, SKA3, SKAP2, SKI, SKIC2, SLC11A1, SLC12A1, SLC12A8, SLC13A4, SLC13A5, SLC15A3, SLC16A1, SLC16A2, SLC16A3, SLC16A5, SLC16A7, SLC1A5, SLC22A1, SLC22A14, SLC22A7, SLC24A1, SLC24A3, SLC24A5, SLC25A14, SLC25A19, SLC25A23, SLC25A37, SLC25A38, SLC25A39, SLC25A53, SLC26A11, SLC26A7, SLC27A1, SLC27A3, SLC27A5, SLC2A11, SLC2A4, SLC2A5, SLC30A1, SLC30A3, SLC30A7, SLC32A1, SLC33A1, SLC35A4, SLC35F1, SLC35F2, SLC35G2, SLC36A1, SLC38A6, SLC39A2, SLC3A2, SLC41A1, SLC44A3, SLC46A3, SLC49A3, SLC49A4, SLC4A10, SLC4A2, SLC4A7, SLC5A3, SLC5A6, SLC61A1, SLC6A14, SLC6A17, SLC6A4, SLC6A8, SLC7A3, SLC7A8, SLC8B1, SLC9A3, SLC9A6, SLC9A7, SLC9C1, SLC9C2, SLCO1A2, SLF1, SLF2, SLIT1, SLTM, SMARCB1, SMC2, SMCR8, SMDT1, SMIM10L1, SMIM11, SMIM3, SMIM8, SMN2, SMOX, SMPX, SMTNL2, SMURF2, SNAP23, SNAPC3, SNTA1, SNTB1, SNX11, SNX12, SNX13, SNX14, SNX25, SNX6, SNX8, SOCS2, SOS1, SOWAHD, SOX10, SOX15, SOX18, SOX21, SOX5, SOX9, SP1, SP2, SP3, SPACA5, SPAG16, SPATA31F1, SPATA4, SPEM1, SPIB, SPIDR, SPIN1, SPIN4, SPINK13, SPMAP2L, SPNS1, SPON2, SPPL3, SPRED2, SPRY3, SRA1, SRGAP1, SRMS, SRPK2, SRPK3, SRPRA, SRPX, SRSF4, SSH1, SSR4, SSTR3, ST3GAL1, ST3GAL2, ST3GAL5, ST3GAL6, ST7, ST8SIA2, ST8SIA6, STAB1, STAB2, STAM, STARD8, STAT3, STAT5A, STIM1, STK26, STK3, STK35, STK36, STK38, STK39, STMN3, STON2, STX12, STX8, STXBP6, STYX, SUCLA2, SUCNR1, SUGCT, SUMF1, SUMO3, SUOX, SUPT16H, SUSD2, SV2B, SVIL, SVOP, SVOPL, SWAP70, SYCE1, SYN2, SYNCRIP, SYNDIG1L, SYNE1, SYNE3, SYNJ2BP, SYNM, SYNPO2, SYP, SYT2, SYTL5, SYVN1, TAAR1, TAC4, TAF1D, TAF5, TAF6, TAF9B, TAFA2, TARBP2, TASOR2, TAX1BP1, TBC1D14, TBC1D21, TBC1D22A, TBC1D25, TBK1, TBKBP1, TBL1XR1, TBX19, TBX21, TBX22, TBXT, TC2N, TCEA2, TCEANC2, TCF12, TCF20, TCF7L1, TCHHL1, TCP11L2, TCTN3, TDRD7, TDRKH, TDRP, TECRL, TENM1, TENM3, TENT4B, TENT5D, TET2, TEX11, TEX12, TEX14, TEX15, TEX264, TEX28, TFAP4, TFE3, TFPT, TGDS, TGFBRAP1, TGM3, TGM5, TGM7, TGS1, THAP2, THBS4, THEM5, THPO, THRA, THSD4, THUMPD2, TIA1, TIAM2, TICAM1, TIMM17A, TIPRL, TJP1, TKTL1, TLK2, TLN2, TM6SF1, TM7SF2, TM9SF1, TMC1, TMC2, TMC4, TMCO1, TMCO4, TMED1, TMED3, TMED7, TMEFF1, TMEM107, TMEM109, TMEM116, TMEM132A, TMEM132B, TMEM135, TMEM154, TMEM163, TMEM175, TMEM187, TMEM196, TMEM201, TMEM220, TMEM233, TMEM234, TMEM236, TMEM243, TMEM245, TMEM256, TMEM38A, TMEM38B, TMEM39B, TMEM51, TMEM54, TMEM59, TMEM59L, TMEM62, TMEM65, TMEM68, TMEM70, TMEM88, TMEM9B, TMIGD1, TMOD1, TMPRSS12, TNC, TNFAIP3, TNFRSF11A, TNFRSF6B, TNFSF12, TNFSF13, TNFSF9, TNK1, TNNI1, TNNT2, TNR, TNRC6A, TOGARAM2, TOP3A, TOX, TP53, TPD52L2, TPGS1, TPRG1, TPT1, TRA2B, TRAF2, TRAF3, TRAF3IP3, TRAF5, TRAIP, TRAM1, TRAPPC1, TRAPPC3L, TRAPPC8, TRIM24, TRIM29, TRIM4, TRIM67, TRIQK, TRIT1, TRMT10A, TRO, TRPC5, TRPM3, TRPM6, TSC1, TSGA10, TSGA13, TSHB, TSHR, TSLIG3B, TSNARE1, TSPAN2, TSTD1, TTBK1, TTBK2, TTC22, TTC23, TTC3, TTC31, TTC38, TTC4, TTC5, TTC7B, TUBA8, TUBB4A, TUBD1, TUBGCP4, TUBGCP6, TUFM, TULP4, TWIST2, TXLNA, TYRP1, UBA6, UBA7, UBALD1, UBASH3B, UBE2D1, UBE2G2, UBE4B, UBQLN2, UBR1, UBR4, UBR5, UBTD1, UBTD2, UBXN2B, UBXN7, UCHL5, UCK2, UCKL1, UFSP2, UHMK1, UIMC1, UMAD1, UNC119B, UNC13C, UNC13D, UNC80, UNK, UPF2, UPF3B, UPK2, USF1, USH1C, USH1G, USH2A, USO1, USP25, USP34, USP37, USP54, USP6NL, UVSSA, VAMP7, VBP1, VCAN, VEGFA, VGF, VIL1, VKORC1L1, VPS13A, VPS37B, VPS51, VPS8, VRTN, VSTM5, VSX2, VWA2, VWA5B2, VWA8, WBP1, WBP2NL, WDFY1, WDPCP, WDR11, WDR13, WDR17, WDR43, WDR45, WDR5B, WDR76, WHR1, WNK2, WNK3, WRAP53, WWC1, WWP1, XAF1, XK, XPO4, XPO5, XYLB, YBX2, YEATS2, YIPF1, YIPF3, YIPF4, YIPF6, YTHDF1, YY2, ZAN, ZBTB37, ZBTB4, ZBTB43, ZBTB45, ZBTB46, ZC3H12B, ZC3H13, ZC4H2, ZCCHC10, ZCCHC24, ZCCHC7, ZCCHC8, ZCWPW2, ZDHHC20, ZDHHC23, ZFAND2B, ZFC3H1, ZFX, ZGPAT, ZHX1, ZIC3, ZMAT1, ZMYM4, ZNF106, ZNF132, ZNF135, ZNF142, ZNF182, ZNF280C, ZNF280D, ZNF3, ZNF317, ZNF318, ZNF329, ZNF341, ZNF41, ZNF418, ZNF446, ZNF451, ZNF500, ZNF512B, ZNF526, ZNF608, ZNF664, ZNF674, ZNF740, ZNF79, ZNF800, ZNF804A, ZNF81, ZNF831, ZNHIT2, ZRANB1, ZSCAN29, ZSWIM2, ZSWIM6, ZXDB, ZZZ3

Column: 12864_2025_11658_MOESM4_ESM.xlsx-Genome_Annotated_genes-Unnamed_3
Genes (414): AADACL3, ABCB8, ABCC5, ABCF3, ABLIM3, ACADS, ACOXL, ADAMTSL1, ADD1, ADIPOR1, AFF4, AGBL4, AGMO, AK8, AKIP1, AKR1D1, ALDH18A1, ALDH1A2, ALG3, ALG6, ALPK2, AMHR2, ANAPC5, ANK2, APOBEC3F, ARHGAP15, ARHGAP25, ARHGAP26, ARHGEF11, ARHGEF6, ARRDC3, ARSB, ASCL3, ASH1L, ASIC3, ATAD2, ATAD2B, ATF6, ATF7, ATG7, ATG9B, ATP12A, ATP5F1D, ATP8B4, ATXN7L1, B3GNT4, BCAP29, BCAS3, BCL2L11, BMP3, C1QTNF6, CA10, CABP1, CALR3, CALU, CAMK2D, CAMKK2, CBARP, CCDC136, CCDC57, CCNY, CCSER1, CCSER2, CDK14, CDK5, CDYL, CEP128, CEP20, CEP295, CERT1, CHAF1B, CHMP4B, CHRM3, CHTF18, CLIC5, CLIC6, CMTM6, CNBD1, CNTNAP2, COL24A1, COXFA4, CREB3L2, CRIP3, CSRP1, CTNNA2, CUBN, DAB1, DAPP1, DCBLD2, DENND1A, DGKD, DIABLO, DLEC1, DMGDH, DMXL2, DNAAF10, DNAJB14, DNAJC1, DNAJC5, DNMT3A, DUSP12, DYM, DYRK1A, ECE2, EDN3, EEF1B2, EIF4G3, ELOC, ENPP1, EP400, EPHA4, EPS15L1, ESRRG, ETV3, ETV3L, EXOC6B, EXT1, FAM186A, FAM227B, FASTK, FAT2, FAT3, FBXO39, FGD2, FHDC1, FHIT, FOXN2, FOXO4, FOXP1, GABRA1, GABRG3, GADD45A, GARIN2, GHR, GJB2, GJB6, GLCE, GLDN, GLIS1, GLIS3, GLMN, GNAQ, GPAM, GPC5, GPC6, GPR52, GRAMD1C, GRID2, GRIK2, GSK3B, GTF2A1, GYG1, H2AZ1, HEPACAM2, HHIP, HIPK2, HLF, HLTF, HMGCR, HOXA1, HOXA2, IKZF1, IL11, IL2RG, IPO9, ITGB3BP, ITPR1, JAK2, JAML, KAT7, KCNC2, KCNE1, KCNH5, KDM2A, KHDRBS3, KIDINS220, KIFAP3, KLF12, KLHL17, LAMTOR3, LAPTM4B, LGR5, LIN52, LINGO4, LKAAEAR1, LNPK, LRP1B, LRRC43, LUZP2, LY96, MALL, MAP6D1, MAPKAPK5, MB21D2, MCC, MCM4, MED12, MED17, MEIS2, MGRN1, MICAL3, MIDN, MINAR1, MITF, MLC1, MLEC, MLLT10, MLN, MORC3, MPRIP, MPZL2, MPZL3, MSLN, MYBPC2, MYH10, MYH11, MYT1, MYZAP, NAALADL2, NAV1, NBEAL1, NCOA7, NCOR2, NDC1, NDEL1, NDUFAF6, NDUFS1, NEDD4L, NLGN3, NMNAT1, NOC2L, NPBWR2, NRIP3, NRXN1, NRXN3, NT5DC2, NUDT16L1, NUP210L, NUP43, NWD1, OAS1, OAS2, OPHN1, OPN1SW, OPRL1, OSR1, OTOG, OXSR1, P2RX4, P2RX7, PACRG, PAK5, PALS1, PAPPA2, PARL, PAX5, PCDH7, PCOLCE2, PDE6B, PDGFRA, PDZD2, PEBP4, PEPD, PERM1, PEX5L, PHF14, PIK3C2G, PIP4K2A, PLEKHN1, PLPP1, PLPPR1, PNLIP, PNPO, POLR2M, POMP, PPCDC, PPM1K, PPP1R21, PPP2R2B, PPP3CA, PRDM2, PRKCE, PRKCH, PRKDC, PROP1, PRPF6, PRR13, PTPN3, PTPRD, PTPRG, PTPRK, PXN, RAB11FIP2, RABGAP1, RABGAP1L, RASGEF1A, RASGEF1B, RB1, RBP7, RCC2, REEP6, RELCH, RGS19, RNF17, RNF19B, RNF213, RNF34, RORC, RPAP2, RPL26, RPRD1A, RPSA, RPTN, RWDD1, RYBP, SAMD10, SAMD11, SBF2, SBNO2, SCAMP4, SCAMP5, SCFD2, SESN1, SFT2D1, SGCZ, SH2B1, SH3YL1, SHISA4, SKAP2, SLC12A1, SLC13A5, SLC16A3, SLC1A5, SLC22A14, SLC24A3, SLC25A38, SLC30A1, SLC36A1, SLC4A2, SLC4A7, SLC9A7, SMIM11, SMURF2, SNTA1, SNTB1, SOCS2, SOX5, SP1, SP2, SP3, SPAG16, SPIB, SPIN1, SPINK13, STIM1, STON2, STXBP6, SUCNR1, SUGCT, SV2B, SVIL, SYCE1, SYNJ2BP, SYT2, TAC4, TBXT, TCEA2, TCF12, TCTN3, TDRKH, TENT4B, TGM3, THSD4, TMEM116, TMEM132B, TMEM135, TMEM70, TMEM9B, TMOD1, TNFAIP3, TNFRSF11A, TNNI1, TNNT2, TPRG1, TRAF2, TRAPPC3L, TSC1, TSHR, TUFM, TWIST2, UBR1, UBR4, UCKL1, UHMK1, UMAD1, UNC119B, VSTM5, VSX2, VWA5B2, WWP1, XAF1, XYLB, YEATS2, YIPF1, ZBTB46, ZC3H12B, ZC3H13, ZFC3H1, ZNF317, ZNF318, ZNF512B, ZNF831, ZSWIM6, ZZZ3

Column: 12864_2025_11658_MOESM7_ESM.csv--Unnamed_6
Genes (976): AATF, ABCA1, ABCA6, ABCG1, ABCG2, ABHD14A, ABI3BP, ABRAXAS1, ACAP1, ACBD3, ACD, ACE, ACKR1, ACTA2, ACTG2, ACTN4, ACTR10, ACVRL1, ADAM15, ADAM33, ADAMTS10, ADAMTS15, ADAMTS16, ADAMTS4, ADAMTSL4, ADCK5, ADCY4, ADGRG1, ADGRL4, ADSS1, AFDN, AGPAT2, AIF1, AIF1L, AK1, AK4, AKAP8, AKR1C3, ALCAM, ALS2CL, AMT, ANAPC4, ANGPTL4, ANKRD10, ANP32A, ANP32E, ANXA3, ANXA7, AOX1, AP1AR, AP2A2, APCDD1, APEX1, APRT, AQP1, AQP5, ARAP1, ARAP3, ARF5, ARHGAP10, ARHGEF1, ARHGEF15, ARHGEF25, ARL14EPL, ARL3, ARL6IP4, ARMC10, ARMCX1, ARPC1A, ARPC1B, ARPC3, ARPC5, ARRDC2, ASAH1, ASGR2, ASS1, ATG101, ATP1B3, ATP2A1, ATP8B2, AVPR2, BABAM1, BAX, BCL10, BCL2L2, BCL6B, BCL7C, BEX2, BIN1, BMP6, BMS1, BTF3, BTNL9, BZW2, C1D, C1QTNF7, C2, CA4, CACYBP, CADM3, CALM2, CALML4, CAPG, CAPN2, CARD10, CARD11, CARS1, CAST, CBFA2T3, CBFB, CBX3, CCDC107, CCDC59, CCDC8, CCDC82, CCL21, CCL26, CCN1, CCN3, CCND2, CCNG2, CCNL1, CCT2, CCT4, CCT7, CD34, CD44, CD9, CDC26, CDC42EP1, CDC42EP2, CDCA7L, CENATAC, CERCAM, CETN2, CETN3, CFAP100, CFAP298, CFD, CFLAR, CFP, CHP2, CHTOP, CIART, CIRSR, CLASRP, CLDN11, CLEC14A, CLEC1A, CLIC1, CLIC2, CLK1, CLK2, CLK3, CLK4, CMC4, CMTM3, CNBP, CNN1, CNN2, CNRIP1, COL16A1, COMMD2, COPZ2, COQ8A, CORO1A, CPNE2, CPQ, CPSF6, CPSF7, CPZ, CRBN, CRIP2, CRTC2, CRYM, CSF1, CSK, CSRP2, CST3, CTBP2, CTDNEP1, CTNNBL1, CTSH, CTSK, CTSV, CWC15, CXCL14, CXXC1, CYFIP1, CYTH2, CYYR1, DAAM2, DBN1, DBNDD2, DCAF4, DCTN1, DCUN1D5, DDAH2, DDX21, DDX47, DDX50, DEDD, DEGS1, DENND6B, DES, DGKA, DGKZ, DHRS7, DHX15, DIPK2B, DIS3, DKK3, DMAP1, DMPK, DMRT2, DNAJB6, DNAJC10, DNAJC12, DNAJC17, DNAJC7, DNPEP, DOCK6, DOCK9, DOK1, DOK4, DTWD1, DUSP26, DVL3, DYNC1I2, DYNLRB2, E4F1, EBNA1BP2, ECE1, ECM1, ECSCR, EDN1, EDNRB, EED, EEF2K, EFEMP1, EFEMP2, EFNA4, EHF, EIF1, EIF1AD, EIF1B, EIF2B4, EIF2B5, EIF2S1, EIF2S3, EIF3D, EIF3E, EIF3F, EIF3G, EIF3H, EIF4A3, ELAC1, ELAVL1, ELK3, ELOVL7, EMD, EMP3, ENO3, ENPP1, ENPP2, EPB41L4A, EPHB4, ERMARD, ERP44, ESAM, ESD, EVA1C, EXD3, EXOC7, EXOSC10, EXOSC3, EXOSC8, EXOSC9, EZH1, F11R, F3, FAM167B, FAM204A, FAM20A, FAM221B, FAM3C, FANCG, FAP, FBL, FBLIM1, FBLN1, FBLN7, FBXO25, FCER1G, FCF1, FEZ1, FGFBP1, FGFR1OP2, FGL1, FHL1, FHL3, FHOD1, FIP1L1, FITM1, FJX1, FKBP11, FKBP7, FLT1, FLT3LG, FNBP4, FST, FUBP1, FUNDC1, FXYD5, FZR1, G3BP1, GABARAP, GABARAPL2, GADD45G, GADD45GIP1, GAL, GALNT15, GDI1, GEM, GFPT2, GINM1, GIPC1, GIT1, GLIPR2, GLS, GLT8D2, GMEB1, GMPPA, GMPPB, GNB2, GNB3, GNG11, GNG5, GNGT2, GPIHBP1, GPNMB, GPRC5B, GPX3, GRAMD1A, GRK4, GSN, GSTP1, GTF2A2, GTF2B, GTF2F1, GTF2I, GTPBP3, GTPBP4, GTPBP6, GUCY1B1, H1-6, H3-3A, HAUS5, HAUS8, HDAC5, HDAC7, HEBP1, HES1, HID1, HMGB2, HNRNPA1, HNRNPA3, HNRNPAB, HNRNPDL, HNRNPH1, HNRNPH3, HNRNPK, HNRNPLL, HNRNPU, HOMER3, HOXD3, HSD11B1, HSD17B14, HSF1, HSF4, HSPA12B, HSPA14, HTRA1, ID1, IDH2, IER5L, IFI35, IFI6, IFIH1, IFNAR2, IFNGR1, IFT20, IFT25, IFT27, IFT43, IFT57, IGFBP3, IGFBP6, IGFBP7, IK, IL1R1, IL27RA, IL34, IL6R, ILF2, ILK, ILKAP, IMMP1L, IMPA2, IMPDH2, ING1, INTS10, INTS11, IPO5, IRF3, IRF9, ISYNA1, ITGA11, ITGA5, ITGB1BP1, ITGB4, ITGB5, ITIH4, IVL, IVNS1ABP, JAM2, JDP2, JTB, KANK3, KAT5, KATNA1, KCNH3, KCNJ8, KDM1A, KDR, KHDRBS1, KIF7, KLHDC2, KRR1, LAMA2, LAMA5, LAS1L, LBP, LBR, LDAF1, LENG8, LGALS3, LGALS4, LIMS2, LIN37, LIPC, LIX1L, LLPH, LMCD1, LMO2, LOXL3, LPCAT4, LRP5, LRRFIP1, LSM2, LSM5, LSM7, LTBP1, LTBP3, LTF, LTV1, LUC7L, LUC7L3, LVRN, LY96, LYVE1, LZTS2, MAF1, MAGED1, MAGOH, MALL, MAN1A1, MAN1C1, MAN2B1, MAN2C1, MANSC1, MAP1LC3A, MAP2K1, MAP3K11, MAP3K6, MAPK12, MAPK14, MAPKAPK2, MARK3, MATN2, MBD2, MBOAT2, MCRS1, MCUB, MED12, MED30, MED31, MED6, METAP2, METTL5, MFAP5, MFGE8, MFN1, MGP, MICAL1, MICU2, MIPEP, MITD1, MLLT6, MMP2, MNMIP1, MORF4L1, MOV10, MOXD1, MPPE1, MPRIP, MPV17L, MPZ, MRGPRF, MRPL20, MRPL30, MRPL47, MSRB3, MTA2, MTCH1, MTMR11, MUC20, MUS81, MUSTN1, MVB12A, MX1, MXRA8, MYCT1, MYH11, MYL9, MYOF, NACA, NANS, NAP1L1, NDRG2, NEFM, NEXN, NFATC2IP, NFKB2, NGDN, NHERF2, NIFK, NMI, NOB1, NOL11, NOLC1, NOS3, NOSTRIN, NOTCH4, NOX5, NR1D1, NR2F1, NRBP1, NSMCE4A, NSUN5, NTAN1, NUCKS1, NUP88, NUPR1, NXF1, OARD1, OCIAD2, ODC1, OGFR, OGT, OSR1, OSR2, OSTF1, OTULINL, P2RX6, P3H3, PA2G4, PABPC1, PACSIN2, PACSIN3, PAIP1, PALM, PAMR1, PANK4, PAPOLA, PARD3, PATL1, PAXBP1, PBDC1, PCBP4, PCGF2, PCIF1, PCMTD1, PCOLCE, PDCD2, PDCD4, PDCD6IP, PDCL3, PDE2A, PDE9A, PDGFRL, PDIA5, PDLIM1, PDLIM3, PEAR1, PELI1, PER2, PFDN5, PFKP, PFN1, PGAM2, PGM5, PI4K2A, PID1, PIERCE1, PITPNA, PKD2, PKDCC, PKIG, PKN1, PKN3, PLA2G7, PLAC9, PLAT, PLAUR, PLCB3, PLCD1, PLEKHG5, PLGRKT, PLIN2, PLN, PLPP2, PLPPR3, PLS3, PLSCR1, PLVAP, PMP22, POLR1G, POLR1H, POLR2H, POSTN, PPIC, PPP1CC, PPP1R13L, PPP1R14A, PPP1R18, PPP4C, PPP4R3A, PPP5C, PRCC, PRDX4, PRKAG2, PRKCZ, PRKD3, PROCR, PROS1, PRPF3, PRPF38A, PRPF38B, PRPF39, PRPF40B, PRPF6, PRR14, PRR5L, PRSS53, PSMB9, PSME1, PSMG1, PTGES, PTGIS, PTGS1, PTK2B, PTMA, PTPN12, PTTG1, PUM3, PXN, QPCT, RAB13, RAB24, RAB34, RAC1, RAMP1, RAMP2, RANBP3, RAP1A, RAPGEF3, RARRES1, RASA3, RASA4B, RASGEF1B, RASIP1, RASSF3, RBCK1, RBM10, RBM17, RBM25, RBM39, RBM5, RBM6, RBM8A, RBMS1, RBMS2, RBMX2, RBPJ, RCC2, REC8, REM1, REPS1, RFC4, RFXANK, RGCC, RGS3, RHBDF1, RHOBTB3, RHOC, RIPK3, RIPOR1, RIT1, RMDN1, RNF31, RPL10A, RPL11, RPL18, RPL19, RPL22, RPL22L1, RPL24, RPL26, RPL26L1, RPL31, RPL32, RPL34, RPL35, RPL6, RPL7L1, RPL8, RPL9, RPLP1, RPRD1A, RPS10, RPS14, RPS18, RPS21, RPS25, RPS27A, RPS4X, RPS6, RRAD, RRM1, RSL1D1, RSPH9, RSRC2, RTRAF, RUVBL2, RXFP2, S100A10, S100A13, S100A14, S100A2, S100A4, SARNP, SART1, SBNO2, SBSN, SCARB1, SCD, SCUBE2, SDE2, SEC11A, SEC14L1, SELENBP1, SELP, SEMA3B, SEMA3F, SENP2, SEPTIN4, SERPINE2, SESN1, SESTD1, SETD5, SF1, SF3A1, SF3A2, SF3A3, SF3B1, SF3B6, SFPQ, SFRP5, SFSWAP, SGCE, SGF29, SH2D3C, SH3GLB1, SHFL, SIK1, SIPA1, SLC12A4, SLC25A23, SLC27A5, SLC27A6, SLC35F5, SLC43A1, SLC4A11, SLC9D1, SLX1A, SMARCA5, SMARCD2, SMARCE1, SMC3, SMCO4, SMTN, SMU1, SNRNP48, SNRNP70, SNRPA1, SNRPB, SNRPB2, SNRPC, SNRPD1, SNRPD2, SNRPD3, SNRPF, SNUPN, SNX1, SOCS2, SORBS3, SPA17, SPAG7, SPHK1, SPINT2, SPNS2, SPOCK2, SPON2, SPSB3, SPTLC2, SRGN, SRI, SRM, SRP68, SRPX2, SRRT, SRSF11, SRSF4, SRSF6, SRSF7, SRSF9, SSB, SSBP2, SSBP4, SSRP1, STC1, STK25, STK38L, STOM, STT3A, STX16, STXBP1, STXBP3, SUGP1, SUGT1, SULF2, SVBP, SWAP70, SWI5, SYBU, SYNGR2, SYPL1, SYT15, TADA1, TAF1D, TAGLN, TAGLN2, TAMALIN, TAP1, TBC1D17, TCAP, TCEA2, TCN2, TEAD4, TEK, TGFB1, TGFB1I1, TGFBI, THBD, THBS2, THOC1, THOC7, THRSP, TIAL1, TIE1, TIMP1, TM4SF1, TMA16, TMBIM4, TMEM176B, TMEM39A, TMEM44, TMEM50A, TMEM59, TMEM63A, TMOD4, TMPO, TMSB15B, TMTC1, TNFAIP6, TNFRSF1A, TNNI2, TPM1, TPM2, TPM4, TPSB2, TRA2A, TRA2B, TRAF3IP2, TRIM3, TRIM38, TRIM45, TRIP6, TRMT112, TRNAU1AP, TSC22D3, TSPAN14, TSPAN31, TSPAN4, TSPAN5, TSPAN7, TTC14, TUBA4A, TWF2, TXNDC17, TXNL4A, U2AF2, UAP1, UBE2D2, UBTF, UBXN11, UCP2, UGP2, UNC50, UPP1, USHBP1, USP11, USP36, UTP11, VAT1, VEGFA, VEGFC, VIT, VPS16, VPS29, VPS72, VSTM4, WASHC1, WBP11, WBP4, WDR13, WDR54, WDR74, WDSUB1, WFDC1, WHR1, WIPF3, WRAP53, XAB2, XAF1, XPC, XRCC1, YPEL3, YTHDC1, ZC3H7A, ZFAND2B, ZNF277, ZNF692, ZNRF1, ZYX
